Paper: PMC6714963 (part 1 of 2)
Source: Rummagene, which extracts columns of genes from supplementary tables. Genes are given as human symbols even where the study used another organism, and not in the table's order.

Column: peerj-07-7451-s009.xlsx-Supplymentary_Table_9_DEGs_expr-ID
Caption: The information for these DEGs, DE-miRNAs and heatmap expression data was shown in Tables S1–**S9**  Expression data of DEGs in heatmap  Click here for additional data file
Genes (179): AMACR, ALDH4A1, IL10RA, DOCK4, RIPOR3, PXMP4, IL1R1, TOP1MT, GBP2, DDR2, NIBAN1, THBD, AGPAT4, DUSP6, NTRK2, CYRIA, ENTPD2, ADAMTS1, C4A, MMP12, RNF150, PIK3AP1, TONSL, RAC2, C1S, CXCL10, ANKRD44, BCL6, HMCN2, GHR, PLEKHO1, C11orf96, PSMB9, NKG7, LCK, CXCL11, SERPING1, CLU, IDO1, CHRDL1, C4BPA, LYN, TCF4, TRIM22, SAMHD1, DENND2D, ITPR1, CASP5, ERO1A, IFI30, NPIPA5, NUDT14, CDHR1, PAPLN, RAD52, WIPF1, APOD, PTGDS, PLEKHO2, ARMH1, RAB3IP, FAM20C, MMRN1, PI3, KLK10, KLHL5, BATF2, CXCL9, IL1RN, GABBR1, CXCL8, QKI, VAV3, QPRT, CXCL1, ENPP2, PLAU, EXPH5, AXIN2, C4BPB, SLC7A11, IL1B, DAPP1, SH3BP5, ADM, HCLS1, CHST15, PDE3A, RAB31, NPTX2, FCGR3A, SNX10, AMOTL1, TEPSIN, STOM, MEOX1, CHI3L1, NOS2, GAB3, TAP2, CLEC2B, ANKRD22, TIFA, IRAK3, PKHD1L1, MMP9, KCNN3, PDZK1IP1, PRKCB, STAT1, CYP2S1, OSMR, DPP10, DUOXA2, ATP9A, NCOA7, FKBP11, CXCL3, RGS2, CHRDL2, RGS1, CFB, GADD45B, CEBPD, HMGA2, DYSF, ACKR1, GSPT1, CHD3, OASL, DUSP1, NFE2L3, CCL4, CCL3, CADM1, HNF4A, GK, GIMAP8, PLAUR, IL4I1, CAB39L, ANGPTL2, FCGR1A, MXRA5, PCDH7, PTGS1, HELZ2, CCDC69, TDO2, RBMS1, CPXM1, STEAP4, SLC6A14, CFTR, GCH1, PLEKHG2, TEAD4, CKAP2, LTB, HLX, LILRB3, IYD, XDH, CSF1, TNFRSF11B, BCL2A1, KCND3, SNX20, CD55, TRIM15, DENND5A, CXCL2, LAMP3, IL33R, PLA2G7, TBC1D1, TAP1, C1R, PI15

Column: peerj-07-7451-s011.xlsx-Supplementary_Table_11_informat-name
Caption: The interactions and nodes information in ceRNA network were shown in Tables S10 and **S11**  Expression data of ceRNA network nodes according to CRC vs. IBD comparison  Click here for additional data file
Genes (137): GK, C1R, KCND3, FKBP11, BCL6, PRKCB, GNAL, TAP1, RBMS1, GCH1, GAB3, PLEKHO2, PLEKHG2, GADD45B, ALDH4A1, PDE3A, STEAP4, HELZ2, HMGA2, MMP9, CXCL2, DPP10, SNX10, TNFRSF11B, CLU, AGPAT4, TBC1D1, CYRIA, SNX20, OSMR, BCL2A1, GIMAP8, PTGDS, ANKRD44, IDO1, QKI, AXIN2, CD55, C11orf96, CKAP2, ANKRD22, AMACR, SLC7A11, OASL, FAM20C, CHST15, RNF150, CYP2S1, RAB3IP, ACKR1, TIFA, MXRA5, IL10RA, IL1RN, GBP2, GABBR1, TAP2, PSMB9, CEBPD, FCGR1A, BATF2, RAD52, CXCL9, CHI3L1, PAPLN, MMRN1, SH3BP5, DOCK4, GSPT1, HLX, LTB, PTGS1, SLC6A14, PCDH7, CFB, GHR, ADM, ANGPTL2, ITPR1, ATP9A, KLHL5, HCLS1, HMCN2, THBD, IL33R, CAB39L, PI3, DUSP6, IYD, IFI30, PDZK1IP1, TDO2, PIK3AP1, IRAK3, CSF1, EXPH5, NCOA7, VAV3, KLK10, PLAU, MEOX1, CXCL11, C4BPB, CHRDL1, NPTX2, RAB31, DYSF, PLAUR, IL1R1, WIPF1, KCNN3, AMOTL1, PI15, CCDC69, STAT1, ADAMTS1, CLEC2B, DAPP1, PXMP4, RGS2, RGS1, TRIM22, QPRT, TONSL, CADM1, SERPING1, TCF4, CXCL10, LCK, NTRK2, CHD3, HNF4A, APOD, CFTR, LAMP3, CXCL1, STOM

Column: peerj-07-7451-s012.xlsx-Table_3_information_of_PPI_netw-name
Caption: including STAT1, MMP9, CXCL10, CSF1, CXCL1, CXCL9, IL1R1, IL1RN, CXCL11, PSMB9 and so on (**Table S12**)  Information of PPI network nodes  Click here for additional data file
Genes (98): SNX10, GABBR1, ANKRD22, PTGS1, STEAP4, DPP10, KLK10, CHI3L1, PCDH7, CXCL11, RGS1, PI3, CXCL1, QPRT, MMP9, STOM, GIMAP8, IFI30, ACKR1, SERPING1, ITPR1, GNAL, PLAUR, CLU, C1R, GHR, GCH1, APOD, PI15, FAM20C, KLHL5, IL1R1, DUSP6, GADD45B, SH3BP5, TIFA, TAP1, BCL6, PIK3AP1, CXCL10, FCGR1A, THBD, CHRDL1, HLX, VAV3, MMRN1, IDO1, BCL2A1, TAP2, GSPT1, CHD3, DOCK4, GBP2, OSMR, HNF4A, HCLS1, HELZ2, RGS2, BATF2, GAB3, STAT1, NTRK2, TBC1D1, PRKCB, CEBPD, CFTR, LCK, TNFRSF11B, PLAU, CXCL9, CD55, AXIN2, PTGDS, TDO2, KCNN3, SNX20, IL33R, ADAMTS1, CADM1, SLC6A14, GK, SLC7A11, IL10RA, CXCL2, RBMS1, IL1RN, CFB, TRIM22, IRAK3, PSMB9, TCF4, WIPF1, DAPP1, KCND3, OASL, LTB, CSF1, PDE3A

Column: peerj-07-7451-s002.xlsx-Supplymentary_Table_2_DEG_GSE10-Gene_Symbol
Caption: DEGs of IBD vs. Normal comparison in GSE10714  Click here for additional data file
Genes (1157): MFSD2A, JMJD1C, YWHAB, CIMAP1B, FERMT2, FYB1, MARK1, CBX8, PLAUR, GLT1D1, FAM149B1, PRKCB, PTPRG, TRMT10B, TNFAIP2, MNDA, RCN1, APOD, MET, CR1, RGS5, SLC15A3, GIMAP8, OPRL1, CD70, NR5A2, DUSP1, TPP1, SERPINI1, CFL1, STAT1, PHLDA1, ART3, SPX, SLC16A4, EGR3, LCN2, CIBAR1, RAB29, GK, FAM162A, TNIP3, RGS13, LAP3, HK1, CCN4, TNFSF15, PSMB10, NID1, TSPYL2, PCNX1, RNF24, MTHFD2, ARL5B, SOCS1, ANKRD44, ASPHD2, GMFG, GPX8, EMC1, ARFRP1, CDH11, FLT1, SON, ZNF436, CD38, AP4B1, SLAMF8, KLHL42, ARK2C, RFX5, HLX, STAT4, GAS1, SUGP2, OSBPL8, AEBP1, MTG2, LITAF, FAM124A, LILRA5, TWIST1, PEA15, GALNT2, ZNFX1, PTPRC, BATF2, MORN1, CHI3L2, ST3GAL1, MMP9, MMP10, C3, DOCK2, PLEKHG2, CCL20, TRAK2, GALR2, RRP12, DDX60L, INTS3, MAFG, PAX1, ADAMTS2, C22orf15, CEP19, POLA2, FPR1, KCNJ8, SIK1, CXCL11, GJA4, TMEM45A, FKBP11, DEFA6, CDKL1, CCR5, CHN1, CASP1, ZDHHC2, PCOLCE, PIK3CG, PRF1, LDB2, AKIRIN2, SLC39A6, STK10, GABRP, ABCA1, COL9A2, ADAMTS5, FSCN1, CYP3A4, PRDM1, EGFL6, TMTC1, MAP3K6, TMEM158, WIPF1, CGAS, MXRA5, NUP210, IL1A, PSMB9, TIMP1, KCNJ15, CREM, BAG3, KIF1B, SAMHD1, MEIOC, SOCS3, VCAN, SGTB, S1PR3, DRAM1, ARHGAP9, SLC41A1, GCH1, SNCAIP, ELK3, BMP10, CD40, TPM4, IL33R, MTCL1, LDLR, WWTR1, SFRP2, GUCY1B1, VMO1, TDO2, JCAD, CFB, LILRB3, TRAF1, CLCN4, PTPRD, CSGALNACT2, NABP1, STKLD1, RGS16, SEMA4C, GPR101, SYNPO2L, GEMIN4, SRPX2, PANX1, AIF1, HEG1, CMTM4, PLEKHO1, FES, PELI1, CLEC2B, NYX, CALD1, KRT7, CYBC1, CD300A, GNAL, MX2, LZTS1, MAP3K20, PBLD, CRELD2, CLEC14A, RBMS1, CD93, NAMPT, PXDC1, SP110, LAG3, CDH3, MSTO1, TPM2, ASB12, STX11, MAP4K4, IER2, FTCD, CALHM6, NPC1, CCR1, IL4I1, AMN, BTN3A3, NFE2, LOXL2, EFCC1, DUSP4, CLEC7A, ELOVL5, CCDC69, DUOXA2, KPNB1, HMGA2, ROBO4, COL1A1, DENND2D, IL22, SPATS2, CDC25B, IGFBP5, SLC6A6, ICOS, PHC2, DHRS7C, LYST, HCK, C21orf91, CYLD, BDH1, KCNC3, IFI44, STC1, PGBD1, HEMGN, FSTL1, GAL, NOS2, LCK, DEGS1, LILRA3, CHPF2, HSPA13, USP49, IL1R1, ANKRD22, BCL6, COL4A2, MUC6, MCL1, CALHM4, PCDH7, TANK, KLHL6, CSRNP1, GJC1, TCIM, PFKFB1, FCN1, AMBP, TLR4, MRC2, AIM2, NXN, IL7R, CLEC4D, RAB31, MSN, FJX1, CLIP1, RNF157, PI15, STAT3, GCLM, LRRC59, HSPB3, CSTL1, QKI, PTGS2, LPCAT1, KYNU, DENND5A, BTN3A1, PTGR1, BASP1, ACSL4, ITGA1, TPCN2, LTB, STC2, CLEC12A, IL10RA, TREM1, PIK3R1, RILPL2, CHST3, PHF8, SLC7A2, BSG, CASP10, GBP5, GJA5, APLN, ITK, ORAI2, S100A8, SLFN5, HDLBP, DNAJC10, GLRA2, SLC2A3, FERRY3, F2RL2, MGAM, APOL1, RAB12, PTP4A3, SHD, CAPZA2, LAMP3, RAC2, PTGS1, ZNF287, COL5A1, SLC35H1, CLU, CCNE1, AGT, STEAP4, DAPP1, C4BPB, HLA-DMA, DTX3L, GGT7, TRAFD1, PRX, PLA2G7, BGN, CCDC3, C5AR1, SLC43A3, MTDH, LAMC1, HOXA13, IFFO1, GATA4, ETV3, SRP72, IGDCC4, IGFBP7, CXCL2, CSGALNACT1, KRT6B, DYSF, LIPG, ZNF165, AMMECR1, GLRX, EHD2, SLC28A3, CLEC12B, ERG, SLC5A1, RBPMS, NDUFS1, JAK3, KDM4C, PLK3, SEC14L1, MMP2, LRRC8E, SERPINB7, ATOX1, MIS12, VEGFA, TNC, IKZF4, HYAL1, PECAM1, HTR6, DUSP6, EIF2AK2, ARIH1, CPEB4, DNAJB9, TSHZ3, COL18A1, VNN2, EXPH5, CSF2RB, SPATA24, VNN1, CELF2, GRM1, TNS1, ADAMTS1, PARP9, ROBO1, GREM1, MAP3K8, ENPP2, PDGFB, COL12A1, PDE4DIP, FAM3B, LAMA4, ADAM12, KLF2, CCDC167, RORB, HIF1A, TCF4, PITPNC1, CASP5, CFI, PPP1R16B, LRRC32, RIPOR2, GZMB, LPIN1, TPK1, SDF2L1, MAB21L4, DGCR6L, KRI1, DDR2, NDST3, PPIA, KRTAP3-3, ADD3, FRS2, CH25H, GRIN3A, PXDN, LATS2, IL17F, ARFGAP3, SKIL, METTL9, SLC25A37, C20orf204, XPNPEP2, CHAC1, CHI3L1, VGLL1, RIPOR3, ADCY3, TMEM98, BHLHE40, BNC2, PDE6A, TMEFF2, ARL8A, CYP2S1, GXYLT2, FNIP1, ANGPT2, EBF1, DAPL1, REG3A, RHOQ, SPARC, BTN3A2, TAP2, C1R, CLDN12, TNFRSF10C, TEAD4, IL6, MCTP1, KSR1, CTSK, DDX21, PDLIM4, LAMP2, SELL, MAFF, AFF2, HPS5, CHST2, PI3, SERPINE1, CHD5, CAV2, TBC1D1, TTC38, AQP9, MEOX1, ZNF684, SLFN12, EGR2, ATP9A, SYTL3, TMC8, CYCS, C2CD4A, RFTN1, ARID5B, ZFYVE16, SRGN, TFE3, PLK2, PXMP4, NEXN, CD69, CHST12, AGTRAP, GPR84, SAV1, ASCC3, GEM, GDF11, IRF2BP2, KIAA0930, TRIB1, SNRK, MUTYH, ZNF625, RAD54L2, SERPINB5, DUSP10, RESF1, THBD, PLPPR1, ZIK1, SMURF1, SH2D2A, HTRA1, FLI1, CCDC71L, LRRFIP1, WNT2B, INTS14, PGM2, ADM, UBLCP1, GUCY1A1, LPGAT1, NRG1, HLA-DOA, LRP8, NRIP2, TCF3, MNX1, RAB24, TNK2, TBX3, ITGAV, IL12RB1, BCL6B, PPFIA3, HTR3C, ARHGAP24, RUNX3, PRRX1, EHD1, CCDC59, SYTL2, RNF213, SAMD9L, UBE2W, PIM3, PRKAR1A, OTULIN, DPYSL3, ARHGDIA, IKZF1, CDH5, THY1, TNFRSF11B, NFE2L3, NGDN, GPCPD1, BCL2A1, RGS4, NFKBIZ, RIGI, TRIM15, MROH9, TAP1, SIPA1, PMEPA1, NR6A1, NIBAN2, PDZK1IP1, IRAK3, PHF11, ACSL1, PHF20L1, ACAP1, PKHD1L1, PHIP, VWF, SIRPB1, NCF2, PPM1F, TLCD3A, CDV3, KLC2, TLR2, RHOH, BMERB1, CARD16, CEBPB, HIVEP2, GABRD, SBNO2, NRP2, IER3, ITGA7, DLL1, PTGER2, TAGAP, TNFSF13B, ADGRL4, JAK2, CORO1A, PRXL2C, PCDH17, ITPR1, MMP3, IL18RAP, RAB8B, ZNF275, ADAM15, SAMD13, TYMP, MKLN1, M1AP, TSSK2, CNOT9, LRRN1, MYH10, ADGRF5, ACOD1, COL1A2, NUS1, FAM20A, XRN1, PITPNA, MTRF1, CAVIN1, PLA2G2D, DKK3, CNPY2, FLNA, HCLS1, PLA1A, PTPRM, PIK3R3, MAPKBP1, FOSL2, TRIM5, RAD52, LPL, ARLN, ARL4C, COL15A1, EMILIN1, COL5A2, BMAL2, ZNF683, IKBIP, TRIB2, CHST15, EHD4, PHF1, TGM2, FKBP10, BATF3, ADARB1, BCLAF1, ARHGEF6, TMEM234, CCDC150, ZNRF4, EXOSC10, SERPINB8, CXCR2, PIK3AP1, CD1B, CFLAR, CXCL5, IL2RA, TIFA, RBM15, ADGRG3, RGS1, FCGR3B, TLR1, DNAJB11, TMEM242, CXCR4, TOP1MT, SLA, EHBP1L1, BAZ1A, LCN1, SNX10, MCEMP1, PLEKHO2, ALK, FAM171B, CXCL3, EVA1A, FAM20C, MMP12, GNAO1, LY96, SNX20, PLS3, IFNAR2, WNT5A, PLXNB1, HSPA12B, POPDC2, SH2D1A, ADAM9, PLXNA1, CMKLR1, SLC38A10, MCAM, WARS1, FAP, NR4A3, RGS10, RGS2, TMC5, PLPP5, APPBP2, FMO5, CMTM2, C1S, TM4SF18, GJA1, SLC11A1, TRIM27, ITGB8, APLNR, SH3RF3, TRAM2, GADD45B, HAVCR1, SLAMF1, SPIDR, AOPEP, NCOA7, LCP2, NFIX, CENPI, LYPD5, NBPF3, CCDC136, IFI16, HK3, UEVLD, PNLIPRP2, E2F6, F2R, ZC3H7A, CX3CL1, SPCS3, ARHGAP25, APOB, TRIM22, IL1RN, ICAM1, CXCL6, B4GALT1, CHST11, FPR2, ITGB2, BLVRA, IFIT5, FBXW7, SLC31A1, ARID5A, NFKB2, CLPB, TUBB6, STAT5B, BBIP1, B2M, SLC2A9, CSRP2, PLAAT4, KIAA0232, TNFSF14, ASAP1, TNFAIP3, KRT78, GPR65, MDK, GUSB, LUM, STOM, RNF144B, IRF1, IL13RA2, S100A9, TRPV6, PHTF1, SFTPC, TMEM41A, ZNF529, SLFN13, NLRC5, CSTA, SEC62, ACTN1, S100A12, TAOK1, SEMA4D, RND1, GREB1L, CLDN19, PIWIL2, ADGRE2, KDELR3, TLR8, GBP1, EDN1, MLKL, TRPA1, ZNF697, APOLD1, CXCL9, IL6ST, BIRC3, GAB3, BACE2, TCN1, IL33, ERO1A, CD44, SCN8A, PARP14, PAPLN, IFNG, GNA15, SPNS2, OSMR, BACH1, RAPGEF6, G0S2, ZNF446, NUP62, CEBPD, ANGPTL2, CHSY1, ERRFI1, DSE, CISD3, STAT5A, UBA6, DEFA5, CCL4, PIK3CD, CLEC4A, ABI1, SERPINA3, DUOX2, DNPH1, ADAMTS9, MMD, ADGRG6, PDIA4, GYG1, NR4A2, ARL9, ZBP1, CHRDL1, MCM10, KMO, LSAMP, PLIN3, EDIL3, MEX3A, TOR1AIP1, DOCK4, SH3TC1, INHBA, HCAR3, FCGR2A, MUC1, VAV1, NUDT3, ANKLE2, RNF19B, TNFRSF10B, PTGER3, FGR, TNFSF8, KLHL35, PDE4B, YARS1, EPCIP, PLEK, FARP2, FMN2, STS, TRH, NBN, SH3BP5, COL5A3, GPR107, P2RX5, SIK3, TACSTD2, ADGRF1, TNFAIP8, COTL1, TRIM69, TNFRSF1B, BTN2A1, RASAL2, TSPAN9, PFKFB3, IFITM1, VCP, REG1B, KLHL5, OSBPL3, SEC24A, PREX1, DMBT1, IFIT3, MYCBP2, KCND3, CXCL10, SELP, LMBR1, PML, TFPI, SERPINB13, TMEM92, SORCS2, RNF145, ENTPD1, PAPPA, CEMIP, TRIM29, COL6A3, TRIM40, LTF, TNFRSF9, VSTM4, UBE2O, DDIT4, ARHGAP29, DSG3, RASSF5, GOLT1B, KCNN3, PROK2, DNM3, SLC35E1, REG1A, IFITM2, CAV1, SPATA31H1, ATP13A3, IDO1, ANP32E, ELK4, NIBAN1, GIMAP6, PLAU, FBN1, CXCL1, CDCP1, HIVEP3, ENG, LILRB2, TRPV2, ADAM21, COL6A1, SAMSN1, IL1B, FFAR2, RTEL1, SELE, LYN, NLGN2, C4BPA, BNIP2, GATA2, C1orf216, ENTPD2, HELZ2, PODXL, HNRNPM, SMOC2, BTN2A2, ANXA1, LCP1, CFP, CHRDL2, FBXO6, CD55, CASP6, OLFML2B, UBE2L6, ZNF189, CHRNA10, OASL, DERL3, PTAFR, ISG20, CALU, FAM241B, PDPN, BAIAP2L1, MED13L, SLC7A5, IL18R1, KRR1, CSF3R, CIITA, GBP2, HLA-DRB4, RAB18, KBTBD8, NPTX2, OSM, C11orf96, AMOTL1, TEPSIN, EGR1, APOL4, TRIM50, SAMD1, CDC42EP2, TFDP3, CSF3, EBI3, ABCC1, S100A7, TEKTL1, FAM219A, TIGAR, JUNB, PPM1K, FABP6, CDK5RAP2, RNF149, GJA10, TTN, MCFD2, PRKAG2, RARS1, EPHA2, MMP1, CYRIA, CTLA4, AP1S3, CD86, ATP6V1B2, SOX18, COL4A1, ARMCX3, CLDN11, PELO, CCDC85B, PLXND1, FOS, COG2, NUP50, ACKR4, NLRP11, SLC7A11, HAPLN3, CD274, RABGEF1, CD72, TRABD, TCEA1, TNFAIP6, ZAP70, NPY, TMEM71, NOCT, CTPS1, SLC6A14, GHSR, ELL2, ITGA2, DNASE1, HAP1, SMAP2, CCN1, RALGDS, EIF5B, PIM2, IFI44L, TNFRSF10A, RAMP3, DPY19L1, GBP4, FADS3, C11orf87, CXCL8, PHLDA2, CMTM3, PKM, ITGA5, ETS1, PATJ, HLA-E, CBR3, PTGIS, FAM241A, FAM234B, GPC6, RAB30, CYTIP, HLA-DMB, HBEGF, SERPING1, SGCD, ITGAX, MFGE8, RECQL, PTGDS, HRH1, TM4SF1, FCAR, IRGQ, FOXP1, NUDT14, THEMIS2, CLEC4E, PLEKHS1, SLC6A4

Column: peerj-07-7451-s001.xlsx-Supplymentary_Table_1_DEG_GSE10-Gene_Symbol
Caption: 2J. The information for these DEGs, DE-miRNAs and heatmap expression data was shown in **Tables S1**  DEGs of CRC vs. IBD comparison in GSE10714  Click here for additional data file
Genes (1273): MSI2, PLA2G7, TMEM108, GNL3L, GIMAP6, ENTPD7, EVI2A, ABI3BP, VIL1, RCSD1, FBXO6, CFAP221, CCL2, VSIG4, CSRNP1, CECR2, CHI3L2, PAPPA, CFAP263, CORO1A, ZBED2, CLEC4E, GTF2IRD1, GPM6B, SLC25A37, NCF2, COL11A1, SDF2L1, ETNK1, TTC39B, GGTA1, PFDN4, MCF2, CD9, CGAS, IL1A, ITGAL, PIP5K1A, REEP6, DAAM2, ELP2, LCE2B, FARP2, SLC35D3, EFNA3, AQP9, CHDH, MS4A4A, BTK, ITGA4, HCK, TXLNG, ETV4, LIFR, CST2, CSF3R, APOD, RTP3, CXCL1, CLDN19, CLIP4, TNFSF13B, EIF3C, GTF2IRD2, LAMP3, CFP, KLRG2, BTBD16, AHRR, KCNJ15, AKAP11, CSF2RB, PCDH7, ATP8B4, CD80, CPVL, NRXN1, PPIF, ADGRE2, ITIH5, SLC31A2, SEC11C, PCDHB14, CD27, CRISPLD2, TMEM135, PPL, TENT5C, APOE, ATP9A, PLLP, ZDHHC9, BTNL9, TNFRSF18, CD4, SULT1C2, STK17A, RASGRP4, CADPS, COL6A6, ADAM8, KRT40, IRX3, LUC7L3, UBE2L6, ARL5B, FGF18, EIF3H, GAL3ST1, B4GALT1, ST8SIA4, MMP11, SGK1, CLIC2, SLAMF8, CCDC69, CRIPT, MCL1, ACOD1, SP5, CD37, SASH3, SIGLEC10, KIAA1549, CD247, TNFSF14, SMAD4, PGP, LOC100288966, HELZ2, COL2A1, TTN, ANXA1, IL2RA, SOX4, GADD45B, KMO, MAN2B1, GNG2, SORCS1, ACAP1, ARHGEF28, SHANK2, C11orf96, NINJ1, GABRB2, NMU, PPP1R16B, LRRC34, IL27RA, CD48, ATP6V0A1, RGS2, CASR, GK3, PRKAG2, HOXB8, NAIP, LY6D, TLR4, CSF3, PSMB9, LILRB4, EGR3, PHF12, HVCN1, GAMT, HAPLN3, MMP25, ONECUT2, PARP9, G0S2, FCER1G, HLA-DOA, DPEP2, PTGS2, GPR18, RAB30, PXMP4, CD72, ESR1, WDR72, RFC3, CD38, CTLA4, GLT1D1, RDX, ITGBL1, CR1, LAT2, NOTUM, PLEKHO2, SAMD12, FOSL2, SLC29A1, ANXA9, ICAM1, SGIP1, SEC14L1, CCR5, LILRA6, AGPAT4, IP6K2, CR2, PPP2R5C, GZMA, DDX60L, FARSB, GRIN3A, KLF12, LFNG, NUMA1, DNMT3L, CD40, ISG20, RHOF, CLEC12A, KRT1, SLA, GTPBP1, SELPLG, FCGR2A, QKI, CREM, RAB3IP, GAB3, CYP3A4, SERPINA9, ACKR1, IL10RA, ETS1, ZNF595, ENTPD1, AKIRIN2, C1orf21, IL1R1, CXCL11, PROX1, GIMAP4, PDILT, PTAFR, HLA-DMB, IRAG2, SIGLEC5, PSTPIP2, SLC2A3, PLA2G2D, RASSF2, HAPLN1, MYH7B, TPD52L3, HPSE, CARD16, CLMP, KRT80, NEK3, SPI1, PFKFB3, MAFF, SLC22A7, IGSF6, BACH1, STS, MGAM, TIPE2, KIR2DL2, CD209, PROK2, IGK, LILRB3, FMO5, DCUN1D2, ADAMTS1, NR3C1, CEP128, IL26, ANKRD44, CYRIA, KCNJ10, HIF1A, SLC15A3, LILRA3, DACH1, ACSL1, DOCK10, UPP1, CD300A, SAR1A, PDCD1LG2, RSPO4, IGFLR1, NAMPT, FAM107B, CEACAM3, LAP3, EMP3, FMO1, RUNX3, DPYD, UQCC1, ARHGAP9, NPTX2, RGL4, MDFIC, MEOX1, SLC25A36, SERPINB3, PNOC, TDRD5, POU2F2, KIT, NR4A3, GMFG, GPNMB, FCGR3B, MAP2K5, DGCR6L, PTPN7, UCP2, ADCY7, ARRB2, GBP4, NKG7, FOXD1, SIRPG, ADAMTS6, HOXB6, CCDC122, GPR84, CHSY1, RBMS1, XPNPEP2, CD52, FCN3, CXCR1, GTF3C3, PDE4DIP, CLEC2B, KLHL5, CALHM6, SOCS3, NHS, SOCS1, SP110, LPIN1, PLPPR5, FFAR2, GALNT2, GTF3A, FCGR2C, LIMD2, CCL18, CXCR6, LYN, FAM20A, DSE, PTPN3, CST4, BRCA2, PRELID3B, IGLL5, CXCR4, PLAAT4, CD55, JAK3, MEI1, TEPSIN, LRRC32, IFIT5, GBP5, LCK, ACSL6, THBD, TDRD9, SOX13, RND1, IL15, LITAF, MLF1, SLC25A27, LTB, ENPP2, PHACTR1, JAML, CXCL6, CDK19, NCOR2, LCP2, SH2D1B, C2orf15, FRAS1, NUDT14, UBE3C, TRIM69, PIM1, CD74, PLAAT2, IKZF3, CCDC24, GIMAP1, OLA1, APOL2, KCNE1, S100A9, IL18BP, SDK1, UNC93A, IL2RB, HLA-DRB4, BAMBI, ENTPD2, ARHGAP30, S1PR2, KCNJ2, LAX1, GIMAP7, MS4A6A, RNF213, ATP6V0D2, SOX11, CRLS1, BTN3A2, PLA2R1, LILRA2, NRG1, ERO1A, SAMD9L, CDH4, DYSF, ACP3, GPRIN2, NFKBIA, PIM2, ZNF267, STOM, XKR4, WDFY4, SAMHD1, C1QB, TMEM267, IL1RN, GRP, RBM39, KHDC4, DDR2, CEP295, MFAP4, TIMD4, KNL1, SELENOI, EIF2AK2, IGF1R, GPR82, CLEC4A, IRAK3, SLC47A1, SIRPB1, ADGRA3, NOCT, EVC2, PKDREJ, ZNF738, SOX9, CD86, CXCL10, ATAT1, TMEM71, PIK3R5, S100A8, DBNDD1, CCDC71L, GRM1, MYOT, DPT, RIPOR3, PTCD2, CLDN18, MID1, GRM8, MR1, HLA-F, PTGR1, SQLE, CCL4, SERPINB8, LRRC36, CLEC10A, FCRL1, NCOA7, PML, LMF1, CDC14B, IL6R, MAFB, LUZP4, STK17B, GPSM2, RANBP3L, CD2, FAAP20, TNFAIP2, BRCC3, HLX, VCAM1, TSHR, GLS2, CD3D, MIXL1, ATP2A3, FCGR2B, S100A7, PIK3CB, GAS2, GLCCI1, CASP5, FCRL5, TAPT1, SIGLEC7, PCNX1, ATP6V1C2, PMEL, CYBB, TNFAIP6, MACROD1, PRLR, RASA3, LSP1, CMKLR1, MACC1, GLB1L2, PLA2G3, SF1, CDCA7, NEURL3, RGS12, ZNRF3, FBLN2, ASCL5, WIPF1, FCN1, LAG3, CXCL13, SERINC2, ITGB7, FKBP11, UBE2J1, HOXD10, OSCAR, ITGB2, SPRR1A, GART, RIPOR2, C16orf54, JAM2, PREX1, DNAJB9, KLHDC7B, RAB8B, ACP5, SEZ6L2, HK3, DRAM1, CPXM1, NABP1, CASS4, KRT33B, MXRA5, ZNF431, CHD5, ALOX5AP, CCR7, COQ8B, TAC1, TRIM22, XDH, VPS53, FPR3, DUSP6, TLR2, SMPD1, SFRP4, HLA-DMA, RBP4, PDE9A, MUC20, TAP2, C1QA, AXIN2, ZBED11, SIT1, AKT2, SPARCL1, RASSF5, GPR85, GDF15, LILRA5, PIK3CD, CD33, TOP1MT, OSMR, NKX2-1, CSF2RA, VANGL2, P2RX5, GPCPD1, SACK1A, KCNN3, IRX5, DNASE1, TRIM15, YME1L1, LYPD5, SH3BP5, RAC2, QPRT, RNF128, MYO1F, PSPH, RASGRP1, CXCL12, TNIP3, FANK1, ADGRE1, C21orf58, PTGS1, CXCR2, NLRC5, CELSR3, EVPL, LTA, GK, WEE1, ODF2L, PLAUR, GNLY, EAF2, DGKH, PELI1, NUCB2, TRPA1, SIRPA, CXCL9, HLA-DQB1, CACNA2D1, TSPAN11, TNFAIP3, SLC2A5, IL18RAP, SMYD2, ITGA8, THEM6, AIM2, PLPPR1, NHLRC3, CD14, CDH19, TCIM, PTPRF, HELLS, TRAF1, P2RY14, CD163, BTLA, SAMD9, SMAP2, KCND2, ST3GAL1, SRGAP1, GNAL, LRRK2, SRGN, AHCYL2, GIMAP8, PPM1K, SH2D1A, RNF144B, SLC16A7, HS3ST3B1, C15orf62, SESN1, MRPS23, MCTP1, MUC12, HSPA13, PLEKHA8, GHRHR, IFI16, ADD1, SLC6A14, EHD1, SBSPON, SMPDL3A, AICDA, TESC, CHRDL1, TMPRSS2, KCNA3, TPO, FOS, CASP10, INTS14, TMEM140, SBNO2, SLC24A4, DST, CHI3L1, SLC44A5, MUC5B, ADAMDEC1, TDO2, LAPTM5, IL1B, C1R, METTL2B, ADA, ERF, MZB1, TMEM151A, RSAD2, PI15, CD36, IL12RB1, GPR132, MORN1, CHST15, C11orf87, CDKN2A, NFE2, XRN1, SERPING1, MAP3K8, TRDMT1, PRDM1, PPP1R18, PRELP, MAP4K2, TMEM156, HOXB3, APOL4, CYP2U1, CD274, TUBB1, NEK5, PLXNC1, OASL, GPR171, SELL, ARHGAP25, CRELD2, ALPL, TAF15, CD83, PON3, MLXIPL, NPL, CACNA1D, CPEB4, MMP19, KYAT1, N4BP1, PCMTD2, CYP39A1, LCN15, P2RY13, P2RX7, UBE2QL1, COLEC12, HS6ST1, C22orf15, APOL1, ASPHD2, TNF, LILRB2, HS6ST3, SH2D3C, NLRC4, IGFBP1, APOL6, C21orf91, TRAF3IP3, EBP, FLVCR2, LMAN1L, CCN4, EVL, SCARA3, DOCK8, CCRL2, LAMA2, UBE2O, ZNF214, SLC43A2, NLRP1, KLHL23, IL7R, MALRD1, NIBAN1, HK2, CHST2, NBN, CLIC3, FPR2, ADGRG3, SEMA4A, IFIH1, TLR8, ATP8B2, TNNC1, FEZF2, DUSP5, TIMP4, SHROOM4, SETBP1, CLU, BIN2, ELAC2, TMEM106C, TYMP, TBX21, GCA, MICB, KLRB1, CHL1, PIM3, TRPV2, NLRP7, CEBPD, PALM3, STK31, CDKN1A, TNFSF8, TNP1, TMEM178A, VAV1, PIK3CG, P2RY8, NKD1, TRAFD1, IRF4, SALL4, RHOH, ELOVL6, LRRC73, RFTN1, PIK3AP1, CD3G, CAPN10, MX2, SIK1, ERO1B, HAP1, RRAGD, DERL3, WARS1, DOK3, SOD2, ZNF862, BIRC3, CTSC, SIAE, TEX14, CFLAR, PPFIBP1, PDS5B, DAPP1, THNSL1, AKR1E2, RGL1, CAB39L, IRF1, SERPINB4, STAT4, PLEKHO1, PLEKHG4, GLRX, LILRB1, PPP4R4, PLEKHB1, BTN3A1, PRR16, CCL19, GPR183, FAM171B, PRKAR2B, TFEC, PLAU, STX11, IFNG, LCN1, DYRK1B, GOLGA7B, FAM185A, S100A12, GPD1, EXPH5, ZKSCAN1, ZMYM2, TNFRSF9, IER5L, SEC24A, SLC7A11, NELFCD, NOS2, ROR2, SST, GBP1, FLI1, TNFRSF10C, BAIAP2, ADM, CRHR1, CD300LF, TLR1, PILRA, GBP2, KIF25, AMOTL1, TM4SF5, C1orf162, SCARA5, MRC1, OLIG2, PTPN22, NCF1, UQCRC2, PTPRC, IGF1, CD79B, BMPR1B, CD53, OR51E1, ERRFI1, DUSP26, IRF2BP2, DUSP1, LAMP5, LARGE2, COL23A1, IL22RA2, LAIR1, BLACAT1, MROH1, CST7, RIMS3, ANK2, PLCG2, HIVEP3, N4BP2L2, SLAMF7, MMP12, NCF4, CRTAM, TNFRSF1B, ALDH1L2, SLC9A9, HAVCR2, BMP4, STAT3, CXCL2, KRTAP4-1, TIFA, SOX5, CSTA, SPN, ART3, MMP9, GLRA2, DCN, GSTM3, FZD10, ARNT, IDO1, SPTBN4, GREB1L, IRF7, PKHD1L1, MAST1, RNF144A, LST1, PIWIL2, MS4A7, DPEP1, ARFGAP3, PLXNB1, TCF4, FAM241A, ADRB2, THEMIS2, GJA1, APOL3, ATP6V1B2, CD1B, FCAR, LEMD1, PRF1, PNLIPRP2, EDAR, COMP, AKAP8L, PDGFB, IL22, TNFRSF17, IFIT3, TBC1D24, SEMA4G, CD19, XIRP2, NLRP3, CLIC6, DNPH1, ASRGL1, CIITA, SERPINB9, CSPP1, DDX60, LY9, NKTR, CCR1, RBP2, VAMP5, HLA-DOB, NFKB1, PDE4B, GNB4, FBXW7, ST6GAL2, CYP2S1, KCND3, SPART, CYLD, MUC5AC, HBB, HCLS1, CFAP92, KLHL6, CMTM2, SUCNR1, TNFAIP8, HRH1, PDCD4, FAM20C, HAVCR1, IL4I1, SLC2A12, MASP1, UNC13D, MCEMP1, MEGF6, ANKRD22, FPR1, CEACAM1, BSND, CEP85L, RCAN1, LY96, GNG4, VNN2, FYB1, RNF24, SNPH, COX20, LZTS3, CFB, ZBP1, GPC6, FGR, CCL8, CLEC7A, RNF19B, STAT1, TNFRSF11B, ZEB2, DNM1, C22orf31, MEIS1, KCNMB4, FOXA2, HERPUD1, PRKCB, TGM2, DOCK4, BTN3A3, ERBB3, CLEC2D, NCR3, HCAR3, IL21R, GPR65, PCOLCE, RAB31, MSLN, C5AR1, APBB1IP, MIP, CCR2, VMO1, HOXD13, CP, CTSG, BCHE, ARGLU1, SPIDR, KLK11, ITGAX, GDPD5, GCH1, TIGIT, CD300C, IKZF1, CPNE5, SPCS3, SFMBT2, PARVB, DAPL1, CSF2, ELL2, MAGI1, RGS1, ARHGEF7, JAK2, FBXW10B, TRIM25, CST1, SNX20, CRIP3, NRROS, XYLT1, TLE3, IFIT2, PLP1, TRAT1, CD69, NHERF4, OXCT2, SLC6A16, SORBS2, LCP1, HLA-E, ANGPTL2, MXD1, DENND2D, DENND5B, NOD2, SLC5A4, H1-0, DHDH, CTSL, C3AR1, LTN1, EDDM3A, ADA2, ABLIM2, TYROBP, STAP1, NOL3, P2RY6, TRIM2, TAP1, NME8, EVI2B, CYTIP, OGN, CXCL3, SOX10, EGR2, TCERG1, IL17A, CLEC4D, CYTH4, SIGLEC1, ZMYND8, CNTNAP2, KCNH8, F2RL2, DNAAF1, ENTHD1, RENBP, ELMO1, SLC1A3, CASP1, RASSF4, SNX10, GPRC5D, CBFA2T2, C1QC, FARP1, KAZALD1, SUB1, PAPLN, CCL5, IL18, EBI3, WAS, COTL1, MLXIP, CCNYL1, CLIC5, CADM2, ASCL2, SLFN11, GNG7, SGTB, RASSF10, SAMSN1, DENND5A, CD28, C1S, DET1, GPR180, HLA-DPA1, KYNU, BASP1, MPEG1, TRIM40, TRIB3, OPRL1, LYST, DNASE1L3, ADAM28, CENPF, FEZ1, HSPA6, SLC1A7, CHST11, ICOS, ZMIZ1, TAFA1, BATF2, TAGAP, BCL6, MNDA, STEAP4, ZIC3, FGL2, PTPN18, ITK, TBL1X, IL16, CSF1R, GYPC, ZNF141, HGF, RNF43, AGFG2, LGR5, SMARCA4, EML1, ITPR1, CIMIP2C, DOCK2, XCL1, ASB9, YPEL4, MSX1, CEL, RAD52, IL18R1, LPAR1, AIF1, NCKAP1L, SLAMF1, NEBL, PLEK, EDN1, HLA-DRA, IFI44L, CBR3, TNFRSF1A, CD180, BCL2A1, PITPNA, ITM2A, APOBEC3G
